Paper: PMC12226357
Gene lists read by software from the paper's tables and supplementary files (Rummagene). Names were converted to human gene symbols, whatever the organism studied; row order is not kept.

Column: mmc1.pdf-1-Gene; mmc2.pdf-9-Gene
Genes (6): HERC2, IP6K1, XPO4, RREB1, CLPTM1L, IRF4
